Gene lists read by software from the paper's tables and supplementary files (Rummagene). Names were converted to human gene symbols, whatever the organism studied; row order is not kept.

Genes (1714): SHC1, PNKP, EAPP, CCT7, LZIC, SNX11, CDK19, JUN, DVL1, ABCB6, JMJD6, BRAF, DPF1, GSTM1, UBR7, CDH3, SMARCE1, GPC1, KEAP1, ZGPAT, POLQ, ADI1, VAT1, HDAC2, KIAA0753, GMEB1, ADNP2, RRP1B, SEC24C, PHKB, FDPS, STK25, SMG7, ARHGEF5, PPP3CA, EHMT2, DDIT3, FOSL1, RAB31, INPP1, SCYL3, CAT, BUB1B, ZNF207, HEBP1, FABP4, IRS2, NAA50, HSP90AA1, CLASRP, CTSV, BPHL, CEMIP2, CD44, PLSCR1, RAD9A, ARHGAP1, LCN2, H2AZ2, JOSD1, PANK2, MAPK1, RNPS1, TJP1, SRSF8, NDUFA5, TAOK2, HSD17B7, TRIB1, RPL7, JAK1, MYB, HSPA4, CD99, HTATSF1, ST6GALNAC2, IL13RA1, GYS1, CCDC92, RIPK2, RAD1, NSA2, ABCC3, RPS6KA1, USP1, CSNK2A2, CCP110, PRR15L, SP3, ABCF2, ATF1, DLD, EPHX1, H2BC12, KBTBD2, RAB3GAP1, PPP2R5B, CYP51A1, LYRM1, SYNGR3, DHX16, TLE3, ABCC5, LAGE3, STAP2, POLR2A, TMEM50A, ATP1A3, VPS28, BZW2, FAM20B, PTPRK, SLC29A2, IGF1R, IRF9, ZNF768, ADGRG1, SDHC, EPS8, NR2C2, SLC25A13, PRKCI, RBM34, LAP3, WASHC4, DICER1, RUVBL1, SLC75A1, UNC13B, MICALL1, EIF2S2, GRB2, DMTF1, ATF5, CHAC1, MAPKAPK5, BAG1, CD320, CXCR4, TARBP1, ATF3, TGFB1, ITGB1BP1, ANKZF1, DHRS2, CD58, FOS, NCOA3, GM2A, HACD3, ITFG1, LYPLA1, NDRG1, TARS1, INTS3, RPS7, SET, PWP1, NPEPL1, CDCA8, CLK3, PCSK7, SUPV3L1, GFOD2, LRRK2, MAX, KCNG1, COPZ1, DNAJB12, TERF2IP, ARNT, MSH6, ASMTL, RAP1A, BAD, KLHDC2, UXT, ZAP70, OGFOD1, WNT1, NOL3, HSPA5, SLC11A2, ETFB, TM9SF3, CRK, DSE, PUM2, IARS2, MST1, SNX7, NR2F1, HERC6, EPB41L2, USP7, TXNDC9, IL1RAP, FKBP1A, PAK4, REL, AKR7A2, PTTG1, RALBP1, CCT8, DDX10, PKM, STK3, FBP1, UBE3C, CANT1, CDK7, LAMA3, EXOSC4, LHX3, CLK4, CMPK1, NUCB2, RBKS, BTG1, SS18L1, RRP8, ALMS1, TP53BP2, DHCR24, FASTKD5, RFC2, BBS9, RNASET2, PRDM1, CD83, STAT1, POU2F1, SLC25A22, WNT10B, XPNPEP1, NOD2, TNIP1, SGCB, LRP4, ITGB1, PCK2, EPAS1, NUSAP1, CSNK2A1, SLC25A46, RAP1GAP, MAP4K3, NVL, NCOA4, NAMPT, PSMD10, HMG20B, ALDOC, TMEM131L, CBR1, AARS1, ACOT9, POLA1, CROT, GATA3, PDLIM1, POLR2I, NAE1, IPO13, COPB2, TRIP13, MBNL1, ADAR, SLC25A4, SLC27A3, PEX19, OXCT1, PECR, TFF1, LPAR2, COASY, PIK3CB, TPMT, GOLT1B, PARN, ZNF143, GTF2E2, RALA, BACE2, FOXO1, TMEM174, AMDHD2, ADRB2, CXCL8, CHCHD7, IER3, HSPB1, SOAT1, SPEN, SYNE2, SRF, NFIL3, DCTD, E2F6, PRKCA, MAST2, HK1, YKT6, BTG2, LCK, ALDH3B2, MTERF3, SIRT1, ACADM, DAXX, TM9SF2, MPC2, MDM2, PLCG1, PHGDH, RPS6KL1, LGALS8, YTHDF2, APC, ADRA2C, CTNS, KHDC4, NEK4, TNFAIP1, FANCG, EBNA1BP2, GSTZ1, POLD4, BLTP2, UBQLN2, COMT, GPRC5A, OXA1L, TSN, CNDP2, ABCD3, CDKN1B, TEX10, TIMP1, NPRL2, EPHA2, RPF1, TEK, MAP2K4, SQLE, CHUK, PDHX, EBP, DUT, DDIT4, PPP2R3A, LRRC41, RPL22, SEC24B, ATG3, PDPK1, ERAP2, ASCC3, DNTTIP2, RAP1GDS1, MYCBP, DHX29, CLCN3, CALR, IGF2R, ZER1, STAM2, CCNE1, TYMS, IL10RB, PHB2, EIF2B2, ITGB4, PAF1, CRYZ, NRIP1, TWF2, XPC, SNX2, TBX2, SETD1B, NR1H2, UBAP1, ABAT, MAD2L1BP, TRIM24, TP53, DNMT1, ALAS1, GLOD4, FASN, CPE, UQCRFS1, SMC3, FDX1, TOP1, ITSN1, ANXA5, CCND2, ESR1, PXMP2, BAMBI, TRADD, HMGA1, CTSD, CISD1, HSD17B10, FOSL2, NUP133, ZBTB35, EED, ACAT2, DUSP11, DHCR7, STXBP1, BCKDHA, PTPN11, MBOAT7, TFE3, S100A4, MRPL19, WASHC5, ATP2C1, RBM6, CDK5, COX5A, PSMD4, TRAK2, RBM15, SIAH2, KIF20A, MECP2, GRHPR, MALT1, MYD88, MAPK1IP1L, NOLC1, ACLY, QTMAN, MRPS2, SHH, HOXC9, UBE4A, PYGL, SGK1, UTP14A, NDFIP1, ABCG2, EIF1B, PIK3C2B, COX5B, TMEM97, RXRA, EDEM1, KIFBP, HSPA9, STAT3, ATMIN, CEACAM6, PSMD5, EIF4A2, ALDH18A1, FUT1, SENP5, CTCF, BCL2, MAMLD1, BCL10, GNB5, ADAT1, GPATCH8, MCM3, CLPX, MARK4, KRAS, MEST, MAN2B1, TCTA, SEC61A2, HTRA1, VHL, NR3C1, IFIT5, CHN1, ATP5F1D, EML3, COG2, PNP, SMARCD2, SH3BP5, AKR1C3, PPIE, NCF2, KCTD5, SCP2, PRKAR1A, GSR, TES, KIF2C, TBPL1, GMEB2, MCUR1, FCHO1, SULT1A2, PBK, PRKCZ, HOOK2, FAM3C, PLAU, RPN2, RAB21, UBE2L6, NT5DC2, ENOPH1, FEZ2, P4HTM, PRAF2, PAX6, ID4, MRPS16, ABL2, TUBB2A, DDB2, NF1, XPNPEP3, RIOK2, SQSTM1, TNFAIP3, SLC37A4, CRKL, AKAP8, FIBP, YWHAH, GNAI2, PCCB, BNIP3, RFX5, RRP12, GNA11, NEK2, CRADD, ERBB4, CSNK1E, PPIC, RYBP, LSM6, SIK1, ABCB7, IRF3, FAT1, GCFC2, UBE2E3, INPPL1, RXYLT1, MTHFD2, CCDC85B, MTFR1, CREB3L2, NOTCH1, PPARD, IGFBP2, ZNF669, UBE2A, SIRT5, GFOD1, PMPCB, SPR, ARG1, MSX1, PIGB, ASAP2, CLEC16A, CA12, RRM2, ACBD3, ST3GAL5, NR2F2, AP4S1, RPIA, DNAJB2, TGDS, SMARCB1, CDC45, ATR, CDKN2C, NUP85, PLEKHM1, PIGK, ZNF217, AXIN1, SCARB1, RNF145, BHLHE40, GGA2, GADD45B, HS2ST1, PREP, HLF, SRSF3, CDKN1A, ATP1B1, UBE2J1, TOPBP1, FLT3, HINT1, AGL, PCNA, HDAC4, LRRC32, KDM5A, AP1B1, SHB, IKBKG, SMAD3, AIRE, ZW10, RAD51C, XPO7, ECH1, TTC3, TRAM2, CACNA1C, CES2, DRAP1, FOXJ3, OXSR1, PUF60, MAP4K4, ARID4B, UCK2, AKAP1, FAM114A2, SOX4, PHKG2, NET1, AFG3L2, ACAT1, PLOD3, AK2, PAFAH1B3, CDT1, CHERP, PPP1CC, PRKACB, PLK2, WIPF2, CHD8, RPA2, DCXR, ITGAE, ATP1A1, HOMER2, DCTN6, SCNN1A, KDR, ABCA3, CDK8, SRP14, CBR3, HSPA8, STAT6, RAD23B, MEF2C, XRCC5, MRPL18, SYF2, MAP3K14, EFNB3, ZNF692, HAT1, TLE5, BDH1, CD24, MXI1, BIRC5, TRIM2, DRC8, PURA, CORO1A, GTF2A2, SMURF1, ZBTB14, SSBP2, AKR1A1, DUSP22, NIPSNAP1, PARP1, IRAK1, SOCS2, NUP62, DTNA, ENTPD6, TBK1, TCERG1, DENND2D, BRPF1, SCAP, PPIF, VGLL4, BLVRB, GSTT1, TGFBR2, PGRMC1, DYNLT3, ADSS2, AFF1, HMGCS1, MGLL, MGST2, POR, ATG5, MYBL2, DNM1L, SFPQ, SIRT2, PIK3R1, PPP1R14B, ELAVL1, GTF2I, CHRM3, ZNF274, CIRBP, SDHD, CYB5A, TIMM17B, DCUN1D4, CREB1, DNAJB6, SLC16A1, TRIB3, STX1A, EIF5, BMI1, AREL1, CAMSAP2, ZMIZ1, DCK, THBS1, TESK1, CEP57, HIGD2A, ZBTB24, USP14, HEATR1, TPM1, CS, SPA17, COL4A5, TBXA2R, RNMT, TSC22D3, ZNF589, PACSIN3, LRRC18, PARP4, COG4, LBR, WDR6, WHRN, RORC, TIMM22, SULT1A1, PXN, EIF4EBP1, APPBP2, CTLA4, THAP11, GMDS, RAB27A, ALDH1A3, PIH1D1, SYPL1, CLIC4, ILK, TMEM127, NGRN, PRKAR2A, ARNT2, RPP38, NFKBIA, CYP1B1, KLF5, BRCA1, SMAD4, ATP11B, BICRA, LOXL1, NOTCH2, LAMB1, IL2, ASL, GADD45A, LIPA, PRKACA, TXNRD1, JADE2, LSS, GFPT1, STAT5B, HSPA14, PBX1, PAN2, FGFR4, VEGFA, RBBP6, HPRT1, IKBKB, ZMIZ2, CHMP6, ERCC5, PDIA5, MSMO1, TIMELESS, SNX13, ESRRA, HEY1, PRSS23, GIPC1, COQ3, GOT1, DDR1, DMAC2L, SLC25A14, IL4R, IQGAP1, PRPSAP2, PRPF4, USP22, RPA3, RPS6KA3, FHL2, PYCR1, LIG1, MACF1, TOP2A, STX4, KHDRBS1, BECN1, ENOSF1, CTNNB1, PRPF6, RIDA, BAG6, NDUFB6, CBS, RAB1B, H2BC21, NOSIP, IGFBP4, FUT2, DNAJA3, SMURF2, BRD4, RAB4A, UTP18, RPN1, CDC25B, LYPD3, SPDEF, EIF2AK3, POLG2, G3BP1, NFE2L2, ANXA7, ANKRD49, HGS, REEP5, FOXO3, UBE3B, PJA1, TIMP2, ABCC1, KDM5B, E2F1, YTHDF1, EEF1D, METAP2, GLI3, SH3GL1, DERA, TRIM13, YY1, PCM1, EVL, PPARG, DR1, ABCC10, GARRE1, CERK, TFG, PAFAH1B2, NBR1, ZFP36, DHRS7, CCND1, SPRED2, POLR2D, EIF2B3, RAI14, ATP6V1D, WFS1, TBC1D31, SMNDC1, ATF4, ICMT, HADHB, UBE2D3, VRK2, IDH2, SP110, ZNF451, PLEKHJ1, MYO10, MYDGF, CEBPG, CAB39, TXLNA, ALK, TLCD3A, IKBKE, CASK, TAF15, UVRAG, SCAND1, TFPI, ALDH9A1, SMAD1, GAA, BRCA2, SUZ12, ID2, CD19, DDOST, GALE, FPGS, SETDB1, HERPUD1, RSU1, MELK, CTBP1, DHPS, STAM, PSMG1, NQO1, NENF, TSPAN6, EGF, PDGFRA, PPP2R5E, LGMN, LYN, UGDH, SFN, MAPK13, SLK, MBTPS1, NRBP1, DDX42, RNLS, GSTP1, EIF2AK2, EGFR, MAP3K20, PAFAH1B1, ITGB5, TLE1, CAPN1, DHX8, SYK, EXT1, ROCK2, CDKAL1, RPTOR, YME1L1, DNAJC12, HIF1A, PAX8, PTPN12, GET1, CANX, ADO, ARFIP2, STMN1, NAT1, TNFRSF21, HFE, SUCLG2, SPECC1L, E2F3, PRUNE1, TCF12, ADGRA3, RPL39L, MAN2A2, TUBB6, AURKA, ZDHHC6, PPP2R1A, HBE1, TUBB3, RAE1, SMC1A, KAT6B, NSD2, FYN, G6PD, VDAC1, MTX2, RAF1, NFYB, SMC4, SLC1A4, AIMP2, PSMB1, CDCA4, TAOK3, CSNK1A1, HDAC6, UFM1, CSK, FTSJ1, FLT1, SFMBT1, PIK3CA, GCH1, PMM2, STK17A, CYB561, PGM1, CYCS, HDGFL3, MLH1, ALDH6A1, SLC2A1, ADAM15, ISOC1, DPH2, CTTN, GTPBP8, CARMIL1, CRTAP, NMT1, HMOX1, SLC7A5, MTA1, CHIC2, HSPD1, BAG3, MTHFD1, GATB, FURIN, RHOBTB1, PEX11A, TRAPPC6A, AURKAIP1, MAPK14, ETS2, PRMT3, DHDDS, TCEA2, CEBPA, NR2C1, PUS7L, NUDT6, CASC3, SMAD6, ZNF629, TLK2, MLST8, RPA1, RPS6KB1, MAP3K7, CEP162, PTCH1, TSC1, LASP1, VAPB, ZNF672, IMPDH2, PIN1, MAP2K1, CTSB, PLAUR, STAMBP, FOXO4, NSD1, PCMT1, KLHL21, RABGGTA, PLPP1, ZNF395, ATIC, IFNGR1, CDK2, PMF1, EP300, RARA, TIPARP, ATP6V0B, IFRD2, NTAN1, GCLC, JAK3, GSTM2, ECD, TCFL5, PPP1R8, TOMM22, TMCO1, MINDY1, CREBBP, RFNG, MCOLN1, GPR31, PLSCR3, PLA2G15, C2CD2, DECR1, TCEA1, PRCP, NCOR2, ZNHIT3, CHEK1, FDFT1, CABIN1, TUBB4B, MED7, VRK3, ACD, GTF2B, ELK1, VPS8, SMAD7, SOD1, ACSL1, NUAK1, BRD3, FAS, HSD17B11, TM7SF2, TNKS2, TRIP10, TRAPPC3, UGP2, RPS6, MYCBP2, CDK4, XBP1, MTF2, AKAP11, SMYD3, PTPN2, NISCH, CHEK2, USP6NL, CTSL, MB, GDPD5, PHKA1, NUDCD3, DNM1, GRB10, IGHMBP2, TENT4A, ZRSR2, MAPK3, FADD, FBXO11, SLC35F2, EWSR1, DENND1B, CDC25A, BID, SWAP70, MPDZ, AKT2, ANXA1, GSS, ALDH5A1, EPRS1, LHPP, MED1, KIF5C, E2F4, ERCC1, GPER1, KCNMA1, EPHB4, IL4, CDX2, KTN1, FZD5, EZH2, PKN2, RELB, SP140, WRN, CLK2, BMPR1A, TIMM9, ZC3H4, SQOR, KDM3A, RAB11FIP2, GHR, TRAFD1, HUS1, CIAPIN1, ASNS, PMAIP1, E2F5, NR1D2, TSPAN8, MLLT11, PRKAR2B, TRAP1, JAK2, TRIM27, BCL2L1, ZBTB25, RASA1, CETN3, NTRK1, CASP8, EIF4G1, USP20, ARL4C, SMAD2, DNAJB1, MEF2A, CCNF, PPP2CA, SLC35A1, SRPRB, HMGCL, FIS1, AKAP8L, GAPDH, MCTS1, COQ8A, TXNL4B, RRS1, ZNF134, PLS1, ANO10, SLC35B1, POLR2K, FGFR3, SRRM1, BLVRA, HMGCR, POLR3B, USP12, SKIC2, WWOX, STIMATE, KCNK1, HDAC3, COPS7A, CALM3, IFNAR2, CAST, CASP3, MTOR, CYP20A1, METRN, TMED10, RTN2, ALDH7A1, RHEB, MAP3K4, TLR8, TFCP2, ARAF, TPD52L2, HRAS, IRS1, KIF14, CALCOCO2, ELAC2, ADA, RRAGA, MSRA, KCTD2, TP53BP1, BCL2L13, ERBB2, CCDC86, KAT6A, ANKRD55, COX7B, SCCPDH, MAPKAPK3, P2RY2, YBX3, PSRC1, OAT, ADH5, CALM1, SNX17, GOLIM4, FAIM, CSNK1D, WDTC1, ELP1, OXTR, NQO2, ORC1, CEBPD, ASH2L, ME2, PSMB2, ABCA5, GLS, ZMPSTE24, PDS5B, DOK4, IMPA2, FEZ1, ZMYM2, TOMM70, NPC1, MEGF9, GATA2, NRAS, CDK6, FANCL, AATF, DIPK1A, RELA, TSEN2, MAPKAPK2, ATF2, CALM2, PTPRF, BUB1, CREG1, EPN2, HDAC1, GNAS, PKD1, CD14, DPYD, CREBL2, RPS6KA4, NTRK3, TYK2, PHF2, SEC14L1, FBRS, BCAT2, ADAM10, NPDC1, ANKRD10, DCPS, FAH, DYRK3, HYOU1, AKT1, TSPAN3, NUDT9, VPS72, MLEC, BRD2, POLR1C, SERTAD3, ADCY3, BCL7B, LRP10, WEE1, BLMH, ACAA1, CASP9, LSM5, TBX3, PER2, SLC5A6, USP16, PDGFRB, ST7, SMARCC1, SAP18, WT1, CRELD2, CTNNAL1, IDE, KMT2A, ETFA, STUB1, PRKCH, TCTN1, CSRP1, PREB, TOR1A, KIT, B4GALT4, PSIP1, CGRRF1, ATP6V1F, DLGAP5, FSD1, BCL3, VDR, TBCB, TOMM34, FKBP14, UBE2D1, LRPAP1, PPP4R1, RBM15B, GGPS1, RNH1, THADA, CA2, SKIC8, CYB5R3, HOXA9, TMEM109, SDHB, CALU, NCAPD2, ERCC6L, PPP2R5A, SCRN1, ELOVL6, HOXA10, ABCF1, KAZALD1, MBNL2, TCIRG1, BTG3, HAX1, TIAM1, ARPP19, NPM1, ID1, TBC1D9B, ATM, DNAJC1, NIPBL, CDK1, INSR, TNFSF4, MGAT4A, VAMP7, PAICS, SLC2A6, RGS2, MSRB2, MPZL1, ETV1, RALB, NNT, TPI1, SLC16A6, RAC1, STK33, C2CD5, BLCAP, ZFX, SENP6, MET, F12, GMNN, H2BC5, TFAP2A, TTK, PIP4K2B, MYC, KLHL9, PPOX, GGCX, PLP2, DYRK1A, LIF, PDXK, NUP93, METTL1, NIT1, UBE2C, PSMD1, ARHGEF2, SNX6, NF2, AURKB, VPS26A, NDUFA2, SPAG7, NDUFA3, FBXL12, TSKU, GLIS3, HES1, YWHAZ, ALG9, IMPDH1, ZNF318, HACD1, BTBD3, ADCY9, TGFBR1, IMPA1, AKR1C1, AHCY, RFC1, GRWD1, MAP2K5, ICAM3, PIK3R4, PTK2, TSPAN4, INAVA, INSIG1, ZBTB46, FOXP3, AKR1C2, PRR7, GSK3A, MAP7, SACM1L, NOD1, RNF167, UBASH3A, POLE2, PPIA, CNPY3, NSDHL, P4HA2, POP4, NEK7, LDHA, ZBTB5, PDS5A, ZNF331, ACO2, BCL6, PEX12, CTNND1, TPR, PARP2, TSC2, FBXO21, SKP2, DNAJC15, PML, EFCAB14, PKIG, ERCC3, FBXO5, CIAO3, TMEM154, GABPB1, PTPN1, PLAT, NONO, IL6, SLC36A1, DDX49, S100A13, GLUD1, PRKDC, LDHB, PANK4, SPTLC2, VAV3, GNA12, PCBD1, RTCA, PMS1, PARL, BAZ2B, PPP2R3C, SERPINE1, DHFR, GRN, GNPDA1, INPP4B, ERBB3, SNRPD1, COX4I1, RFC5, CYTH1, FANCA, LRRC40, STAT5A, SOS1, STK39, CTRB2, CISH, ZNF586, CEBPB, MED28, VKORC1, TCEAL4, CCNB2, SRSF4, LIMK2, UBAP2L, ELOA, CCNA2, YAP1, KDELR2, WDR7, NSFL1C, HOXA5, PLXNA2, NLK, DSG2, ABHD4, WNT5A, SCAF8, ELF4, POLB, CEBPZ, HADH, ABCF3, MAPK9, NBN, COG7, CEP55, CREM, SC5D, DEK, FGFR2, FBXO7, PTEN, TBP, NUP88, PIM1, CHMP4A, ABHD6, ABL1, EIF4B, HS3ST3A1, TDRD3, COPS5, FAF1, IDH1, CPSF4, GLRX, HSPB8, EIF2B5, SPAG4, ERLIN1, DUSP14, MRPL12, QRSL1, DDX5, PRKCE, LPGAT1, CENPE, LAMTOR3, GFUS, LSR, MVP, CBFB, RB1, TNFRSF1A, POLA2, YES1, PUS10, CLSTN1, SH2B3, WASF3, PEPD, APBB2, CFLAR, ABCC4, CDKN2A, GPRC5C, STXBP2, GSK3B, SESN1, KDELR3, SUCLG1, MPL, BAZ1B, HSP90B1, UBL5, TBC1D15, TATDN2, CDC7, ARID5B, NFKB1, MAP2K2, SLC35A3, FKBP4, C2CD2L, PRKCD, CDA, SHMT2, NR2F6, ALDH3A2, ROCK1, EIF4E, B4GALT1, CPNE3, ORMDL3, SMARCA4, TFDP1, TCF7L2, SORBS3, TTF1, GPR137, CNOT4, CXCL2, EPB41L4B, CLTB, AKAP9, SUFU, EIF2AK1, STK10, SIRPG, ILF3
Column: supp_gr.178194.114_Table_S10.xlsx-List_of_effectors-Perturbagen_96H; supp_gr.178194.114_Table_S8.txt--Perturbagen
Caption: Supplemental Material

Genes (2121): PA2G4, ZNF280C, MEF2D, FOXD4L3, YBX3, CTNNB1, ERCC8, ELF1, ZFP36L2, POLR3B, NR0B2, TSC22D2, SND1, ZNF286A, NR5A2, MPHOSPH8, PHOX2B, MYOCD, ZNF230, TLX1, TFDP2, HMGN1, SNAI1, ZPR1, UBN1, JADE3, TARBP1, ZFP1, CNOT2, STRN3, ZNF77, ZNF732, FXR1, CREB3L1, PHOX2A, CNOT4, MYT1L, HES2, ZBTB44, MEF2A, APBB1, MDM4, RYBP, ZNF470, TRIP13, ISL2, TADA2A, PITX3, GTF2F2, ZFP14, ZDHHC13, ANKS3, ZNF862, ILF2, SIX4, ZNF480, ZNF823, BPTF, ZNF202, ZNF517, ZNF513, HIC1, CSRP3, TLE1, HIF1AN, TAF2, HOXC4, NR3C1, BRDT, CNOT6L, ZNF431, ZNF440, PRRX1, ZFYVE27, DDX5, TONSL, PRDM12, RFX3, RFXAP, RUNX2, ZBTB49, GATA1, ZC3H8, ASB6, ASB8, NUPR1, FXR2, ZNF461, SSX4, GAS7, ZNF264, ZNF705D, BZW1, GMEB1, RBL1, PHF14, NKX2-4, E2F5, THAP7, ZNF3, ANKRD53, H2BC21, EBF2, SMARCA5, MAEL, ZFY, SNAI2, TRIB3, MIS18BP1, ZNF582, CBX4, PLRG1, ZFP2, PCGF6, PHF5A, XBP1, ZSCAN32, ZNF596, SLC2A4RG, NSD2, KLF16, MED4, CSRNP3, ZNF197, E2F2, PCGF2, ZNF284, KLF6, ZNF253, ZSWIM2, TAF9B, ZNF680, ZNF627, GTF2A1, H1-2, SNRPB, ZNF677, MYPOP, SCRT2, ZNF610, GPBP1L1, ZNF571, ALX3, BARHL1, LHX2, ZFPL1, NFXL1, ETV4, SOX6, ZNF563, NMI, NR4A1, ZNF181, ONECUT1, SOX3, PPARA, RBCK1, HOXA9, ZNF33B, ZNF436, NFRKB, ZNF630, ETV5, FOXJ1, CTBP1, TOX, ELOA2, SP140, SMARCC1, MLXIPL, TCF7L1, EN2, HCLS1, NRL, NKRF, ZNF22, ZNF750, ZBTB9, LZTS1, ZNF682, SUFU, CUX1, NKX2-5, TRIM16, CDX2, ZBTB8A, LCOR, ZNF221, ZNF701, TRIM25, ZNF143, SHOX2, RC3H1, NR6A1, NKX3-2, SNRNP27, DACH2, BTAF1, RFX2, ZNF793, NEUROG1, PTF1A, HNF4G, AFF3, HOXA1, ELF5, ZNF358, ZNF655, ANKZF1, PAPOLG, AFF4, KLF5, RAI1, CSDE1, POLR2J2, FHL2, MCM4, ZNF311, HBP1, TBX18, ZNF175, MCM9, ANKRD1, DCP1A, MYEF2, ZNF540, FOSL2, KLF15, KDM4B, TRIM21, ZNF649, ELF3, CREB5, SMARCD2, JADE1, STON1-GTF2A1L, BATF2, BDP1, POLR3F, ZC3HAV1, ZNF410, RFC1, SHPRH, GPBP1, POU3F2, ZNF594, ZNF839, ERCC2, VGLL1, ZNF583, MAF1, ZC3H4, FOXD4L6, HOXD11, ZFC3H1, ZNF112, ASCC3, HNRNPAB, ZNF710, SCYL1, MYT1, ASH2L, MRTFB, EZH2, DDB1, NCOA3, ISX, ZNF211, BOLA1, TBR1, ARID1B, HDAC8, ZFR2, ZNF208, ZCCHC14, SAFB, ZNF704, DEDD, PARP1, SP4, MTA2, ZBTB43, TRIM32, ZHX1, NFKBIB, BRPF3, ZNF45, ZNF512B, HMGB2, SAP30BP, TFEB, ZNF493, ZNF217, ZNF674, SHOX, ANKRD22, BAZ2B, SATB2, SIX5, DAZAP2, TCF7, TAF9, ZNF841, NAA15, ZNF334, ZNF182, NFX1, HEXIM1, FOXA1, ESRRA, ZKSCAN1, EN1, CTDP1, DTX1, BRD8, GLI3, VAX2, RORC, ZNF699, ZNF212, PLAGL1, MAFG, MYF6, NFYC, PIAS1, MAFK, CREG1, ZIM3, ZNF423, NR2C2, SRSF6, WBP11, ZNF875, ZNF747, SMARCD1, FOXF1, SIM1, ZMYND12, NEUROD1, MNX1, ZNF697, ZNF703, ZDHHC17, RAI14, VEZF1, KDM4C, NPAT, ZNF780B, IRF8, ZNF317, ZNF268, ASCC2, ZNF155, UBP1, COPS2, RERE, ZNF287, RCOR3, TCEA3, TEAD2, ZNF695, NAB1, RFX5, BNC1, ZNF17, GTF3C2, ZNF654, POLR2H, TBX1, ZCCHC9, TFE3, ZNF382, MIER2, ZNF672, HCFC1, ZFHX4, SIRT4, TAF5, TP53, INSM1, MED26, SKIL, ZSCAN25, BRIP1, SFPQ, MYCN, ZNF713, H2BC3, ZNF451, RTL3, POU6F2, ZNF662, SSRP1, GSC, JRK, NDN, TBX19, ATF1, LDB1, WWP1, PAX7, ADNP, DRAP1, ZDHHC8, TGIF1, BTG2, FOXD2, ZNF74, ZNF207, HMGXB3, TOX2, TUT4, ARHGAP35, PBX4, CUX2, DNMT3B, SIN3B, WDHD1, NHLH2, MAF, NR2E1, ERG, H1-5, JARID2, LMO2, RCOR1, CDX1, HOXA10, MED17, HINFP, SMARCC2, DLX4, RBSN, ZDHHC15, FLI1, TBX21, ZNF786, CBFB, IVNS1ABP, MYBL2, ZBTB12, FOXN3, ANKRA2, SAFB2, IRX3, ESR1, SRSF10, SCMH1, ASB4, PRDM6, HOXA6, TARBP2, ZNF623, PHF3, MAFF, PNRC2, CENPK, ZNF420, GZF1, ZNF20, GTF3C4, TAF1L, POU4F2, ZFP57, H2BC11, ARID1A, ZNF600, ZSCAN26, ZNF554, HTATIP2, ETS2, SETBP1, ZNF416, ZCCHC24, OVOL2, DHX38, FOXG1, TFAP4, ZNF688, PHF20, LMX1A, FEZF2, ZFAND2B, ZFHX3, KLF14, ZZZ3, TCF12, TGFB1I1, ZNF496, ZNF780A, H1-0, RRN3, EOMES, GATA4, DMAP1, FOXN2, HNRNPK, PIAS4, ZNF569, UHRF1, HMGN5, ZNF449, DLX2, ZBED2, AHR, ZNF562, ZBTB6, SIN3A, ZCCHC13, GTF2B, SLC26A3, CAVIN1, KDM5D, TBX15, TBPL1, DEDD2, RING1, PHF13, CENPB, MORC3, ZNF140, ATF3, ZKSCAN5, SAP18, ZDHHC20, GLI2, MEIS3, MSC, RAD51, MAP3K7CL, PHF21A, MEIS1, TAF1B, ZNF19, ZDHHC2, CASZ1, ZNF160, ZC3H18, ZNF44, ZFPM1, NR2F6, ZNF705A, SPEN, ZNF580, CEBPE, EHMT1, NFKBIA, ZBTB33, NOAZFP, MAZ, ARID4B, HR, PHF8, NFYB, JUN, SIX2, RBMX, MEOX2, POLR2C, ZNF770, HIPK2, FHL5, VSX1, ZNF76, GTF2I, SUPT6H, ZNF768, NFE2, CTDSPL, FOSL1, RBM15B, H1-4, THRAP3, CTNNBL1, SOX7, ZDHHC6, ZNF200, GTF2F1, EWSR1, HLF, MYCL, SNW1, RCAN1, TCEA2, ESRRB, ZFYVE26, ZNF260, PRDM16, SERTAD3, MAML1, DMRT3, TRIM29, FOXP1, ZNF586, ZMYND19, TRIM33, PREB, IKZF3, CTCF, ZFAND3, LMO3, ZDHHC21, HDAC1, PAX1, MECP2, ZNF257, APEX1, TP63, LMO1, ZNF14, BTF3, ZNF510, ANKRD33, ZNF607, CITED1, ATF5, RREB1, ELOC, YY2, ZNF430, GLI1, ELOA, DMBX1, DMTF1, GATA3, DR1, FOXL1, YEATS2, H1-3, EGR2, RHOXF2B, ZNF397, ZNF598, CEBPD, CRAMP1, ZNF274, RFX8, ZNF326, ZNF106, ZNF266, GATAD1, ZNF84, MLLT10, NAP1L2, TCERG1, HNRNPR, TRPS1, ZNF667, ZMYND8, MXI1, ZNF606, ZNF25, ZMAT4, HAND2, TFDP1, TP73, POLR1E, ZNF223, SOX13, IRX5, ZNF578, ZCCHC2, SP7, THRA, PROX1, ZDHHC7, CIC, PRP4K, HIVEP2, IRF1, ELAVL2, ZBTB14, HDAC7, BHLHE22, TAF1D, SOX9, ZNF614, ZNF275, ZNF746, ZNF543, ZNF691, ETV6, XPC, BCL6B, CREBL2, ZMYM5, ZBTB37, ZFX, CTNNBIP1, SOX12, ZNF830, ZSWIM6, ZNF343, HMX2, ZNF335, HOXD9, ZNF33A, CNOT7, ISL1, ZNF136, HOXA7, RNF2, ELL, ZNF708, TFAP2D, MED12, OVOL1, EP300, ASCL2, MXD3, TULP3, PITX1, NFKB1, MLX, BRD7, PIAS2, TWIST1, YTHDC1, ZNF503, ZNF117, FCMR, PTTG1, HAX1, KMT2A, ZNF507, HOXA13, TOP2B, GATAD2B, CEBPA, PPARD, ZNF502, ZMYND11, PAX9, ZCCHC7, ZNF37A, LZTFL1, ZNF773, RAD54B, HOXB2, BRWD1, NR1H2, E2F4, TEAD1, ZMAT2, TRIM27, ZFP36L1, CSDC2, ZCCHC4, HOXB8, POLR3E, SMARCAD1, TLE2, CRTC1, HHEX, NKX2-1, SMAD7, ZNF829, NR2C1, PITX2, IRF5, POU2F3, TAF4, KHDRBS2, TFAM, SCAND3, OLIG3, ZSWIM5, ARID3A, ZNF618, ZBTB35, TAF1A, ZNF443, BAZ1B, KNTC1, CHD5, LRRFIP1, POU4F1, PATZ1, HNF4A, HABP4, TEAD3, BLZF1, GTF2A2, KLF13, NOTCH4, ZNHIT6, ZC3H12D, ZDHHC9, PHF12, RUNX1T1, NCOR1, HDGF, IFT57, SRSF3, ZNF471, ZNF526, NHLH1, HIF3A, SSBP4, ZNF12, FOXD4, ANKRD6, ORC2, ZNF648, SOX10, SSX2, ASH1L, ZNF629, ZIC2, ZNF419, SRSF5, ZNF114, CBX2, SIRT5, RC3H2, PHTF1, HEY2, NRK, ZNF233, UIMC1, ZNF23, ZNF564, L3MBTL1, AEBP1, TCEAL1, TAF11, ESPL1, EHMT2, ZFAND5, ZXDC, ZNF678, ZNF676, PRDM5, H1-6, FOXO4, CEBPG, ZDHHC11, MED20, PAX6, ZNF625, CHD1, DENND4A, ZNF711, NKX3-1, ZNF576, NEUROD2, PAXBP1, IRF2, TBX3, FOXD1, KRABD5, IRF9, ZNF528, ZC3H6, PPARGC1B, PTMA, TFAP2A, MTA1, ZNF10, ZSCAN20, TEF, TRIM5, RXRB, ATF7IP, HMX1, ZNF32, SNIP1, H2BC5, SATB1, PBRM1, SREBF2, ZBTB20, FOXO1, KLF7, ZFP28, HEY1, KAT5, RBAK, ZNF860, BATF3, ZIC4, ZNF474, STAT1, SIX6, HOXC5, HOXB5, PAPOLA, HOXD1, IRX2, TSLIG1, ZNF439, SPI1, RUVBL2, LHX5, EPC1, KLF10, PRDM15, SALL3, ZSWIM3, PYGO2, ING4, ZNF469, BCOR, ELK4, HOXD3, ZFAND6, TSC22D3, MORC1, ZBTB7A, HDX, TLE3, ANKRD42, FOXJ2, POU5F1, SUPT4H1, ANKRD55, CREB3, COPS5, HES5, PER2, GTF2IRD1, ZNF488, BMP2, ELF2, SMARCA1, ZNF98, STAT4, MYOD1, BCLAF1, DBX2, CREB1, TRRAP, HMG20B, ABL1, AGAP3, PURB, ZBTB16, HMGA1, SUZ12, ZBTB11, ZCCHC8, FANK1, ZEB1, ZDHHC1, POU2F2, TCEA1, LMX1B, NCOA4, ZNF70, ZSCAN22, NPAS2, ZFAND1, ELK1, ZNF681, YBX2, ZNF148, NCOA1, SUGP2, ZCWPW1, ZNF737, TOE1, CSRP2, ZFYVE1, ZNF333, ZC3H3, ZCCHC3, POLR2F, ZNF92, MED1, ZNF107, ZC3H11A, ZSCAN23, EBF3, TOX4, ZNF280D, SCML2, ZNF441, ZSCAN21, HMGN2, ZNF80, LHX4, PRDM13, ETV3, ELF4, MSX2, STAT5B, ZNF518A, GON4L, ATOH7, POLR3A, ZNF805, PHF6, NFATC3, GRHL3, ZNF347, ZNF281, ZNF776, ZSWIM7, ZNF426, SIRT3, SOX4, FOXP4, HAND1, ZNF514, ZBTB34, MRTFA, MED13, PRDM7, ZMIZ1, ZNF462, ZNF491, FUBP1, CNOT3, NCOR2, JUND, ZNF225, NONO, RFX1, XRCC6, THAP1, ZNF592, PBXIP1, ZNF687, CREBBP, PIAS3, ZNF26, ZNF557, IRX6, ZNF577, CTCFL, PSMC3IP, ARNT, ARX, FOXK2, PRDM1, EYA2, CNTRL, SALL4, NFIA, HOXB4, KANK2, MYCBP, BMI1, ZNF367, MEN1, ZNF75A, DLX5, JAZF1, KDM1A, XRCC5, ZNF285, ZNF345, SRSF1, NFKB2, CDC5L, RBPJ, ZNF135, ZNF384, ASCL3, MTF2, ZNF551, ZC3H10, LBX2, MEF2C, NEUROG2, TEAD4, CLASRP, MED8, SPOCD1, TRIP11, LIMD1, ZC3HAV1L, SMAD1, ZNF519, DIDO1, ZNF671, AIRE, H1-10, UBTF, ZSCAN2, ZNF250, ZSCAN16, RFXANK, ZNF532, HOPX, ARID4A, ZBTB7B, POU2F1, SSB, NR3C2, ZNF320, YEATS4, ZNF721, NFAT5, BCL3, MYRF, ZNF407, MED23, GMEB2, PBX2, NR4A2, STAT2, RBBP4, ASXL1, ZNF587, ZNFX1, USF2, ZSCAN18, NFIB, TFAP2C, LBX1, MED27, BUD31, TAF12, ZNF644, TSG101, POU6F1, SALL2, CNOT6, ASB15, ARNT2, MYB, FOXI1, CXXC1, MYF5, SCAF1, TFCP2, NEUROD4, ZFYVE9, HMGB3, MYBL1, ZNF791, RELA, PGR, ZNF845, POGK, ZBTB38, ZNF319, ZSWIM4, SFSWAP, KLF12, MORC2, ZNF28, KMT2E, ZBTB8B, ZNF85, ZNF853, ZNF561, PRRX2, FOS, ZNF652, ZNF584, CHD2, PAWR, ZNF16, ZNF616, ZNF83, ZNF566, RLF, EMX1, SOX5, GLIS1, ASB3, MED15, CHD7, ZNF235, CTR9, NKX2-3, HOXB13, DOT1L, MED31, ANKRD7, GATA6, WT1, SSBP2, ZNF362, BIN1, EZH1, KLF11, HLX, LHX9, CREBZF, PAX4, TARDBP, ZBTB39, CBFA2T3, PRDM9, HOXB9, ZFP42, ATAD2, RBM39, HTT, ZNF385B, TBX4, EMX2, TCOF1, WIZ, ZNF706, ID2, GLIS3, HLTF, POLR3H, FOXM1, ZNF560, RNF6, ZNF639, TIAL1, MED14, NFYA, VDR, DMRTA1, RB1, ZNF30, ABT1, IKZF4, ATRX, ZNF227, ZNHIT3, TBX5, ASB9, NFKBIZ, ZC3H12B, ZDBF2, GLIS2, NFE2L1, ZNF124, NIFK, COIL, BHLHE40, HOXB3, ZFAT, BRPF1, STAT6, NOCT, SUPT16H, NPM2, FOXR2, GTF2H1, ZC3H7B, TUB, SS18L1, PGBD1, SIRT2, ZIK1, ZDHHC23, ZCCHC17, SREBF1, CBX3, HNRNPUL1, CBX6, RFX6, GCM2, ZNF185, TAL1, HESX1, CLOCK, ZC3H7A, RBPJL, ZKSCAN2, NAP1L3, H2BC9, CHAF1A, ZFP3, TAX1BP3, POLR2L, SNRPD1, ZNF506, TSHZ3, BARHL2, ZNF239, EGR1, ZNF283, PHB2, NR1H3, ZMAT3, FMR1, SNAPC5, ERF, MCM2, HOXA11, RBFOX2, KDM5B, TAF1, LHX3, VAX1, POLR2A, HOXA4, ZNF324, ZNF385A, ZNF761, MED6, FOXD3, SP1, ZMYND15, EBF4, DPF2, ARID5B, SP2, ZNF548, HOXB6, ZC3H14, ZBED4, JMY, TLX3, IFI16, PNN, ZFR, BRCA1, TCFL5, LDB2, ALX1, ZBTB7C, PARN, OTP, MAML3, ZNF24, PKNOX1, TAF5L, TOX3, ZNF331, ZNF292, ZNF71, NR0B1, PRDM2, EEF1A1, DMRTC2, NCOA2, SSX5, ZFYVE28, ZMYM2, SMARCA4, BCL11A, JDP2, KDM5A, ZNF57, EP400, ZDHHC22, FOXP3, ZNF581, MIER3, CHD4, ZMYM6, SOX30, DNMT1, VSX2, TCF4, NSD3, THRB, DDX20, ZNF782, SUPT3H, ATOH8, IRX4, HOMEZ, ZNF169, SMARCA2, ZNF501, ZNF75D, ANKRD49, SCML1, ZC4H2, SMARCE1, POLR1A, IKBKB, TSHZ2, PPAN, HDAC3, PML, ATF7, OTX2, RARA, BARX2, KHSRP, GFI1B, E2F1, RFX7, TRAFD1, TSC22D4, KDM2B, SRSF2, ZNF646, WWTR1, ZNF716, CHURC1, NAB2, SMARCD3, HOXB7, ZNF568, AKNA, ZFYVE21, INSM2, E2F8, HDAC2, TTF2, IRF6, ELK3, HMG20A, DNMT3A, LMO4, TUT7, SP5, AFF1, ZNF354C, E2F7, ZNF132, RNF141, ZNF792, ETS1, POLR1B, HIRA, SLC30A9, ZKSCAN3, ANKS1A, ZFPM2, ATF2, FAM170A, ZRANB2, ZNF267, POU3F1, ZNF621, ASCC1, ZNF547, NR1I2, PAX3, CBFA2T2, NR1D1, ZNF232, EGR4, SLA2, PPARGC1A, DACH1, TAF4B, CSRNP2, PAPOLB, FOXN4, RLIM, ING2, ECSIT, ATF6, ZFP36, ZDHHC18, KLF1, ZFP90, ZNF799, ZNF512, KLF9, ZNF609, TIMELESS, NFIX, ZNF541, NANOG, L3MBTL4, CNBP, TRIM28, PRDM14, ZNF665, FOXL2, ZNF229, ZNF777, AIP, THOC1, SUV39H2, SMAD9, AEBP2, ZNF684, ZIC5, HOXA2, MECOM, EAF1, SCAF8, OSR2, SNAPC1, PDLIM4, DLX6, NR2F1, MLXIP, ZNF658, PHF23, ZNF559, TBX22, YAF2, CRTC2, GATA5, ELL2, ZNF595, ZNF660, NSMCE3, ZBTB10, GATAD2A, ZNF146, POLR2D, IRF2BP1, TLE5, ZDHHC14, CIITA, CITED2, ZNF628, NFIL3, MYNN, JADE2, FEV, NELFCD, DBP, ZNF546, HOXD10, ZNF772, ZXDA, GFI1, CAMTA2, AHCTF1, POLR1C, ZNF816, NRBF2, PHF1, NFKBIL1, SOX21, KLF4, ZNF485, RBM15, ALX4, ZNF460, ZNF675, ZNF615, RUNX3, FOXS1, ZNF318, TFEC, TBC1D22A, FOXK1, PMS1, ZNF620, ZIC1, GABPB2, PHF21B, NR5A1, RFX4, NELFE, BACH1, PROP1, SPIB, FOSB, TGIF2LY, POLR1D, MGA, ZFYVE16, SOX11, GABPA, GTF3A, ZNF622, RUNX1, CEBPZ, APC, RBM7, EHF, ZRANB3, NRF1, ZNF766, ZNF527, BACH2, DDB2, ZNF81, SOX8, KDM5C, ETV7, TMF1, NFE2L3, JUNB, ZNF544, ID3, CARF, PRKDC, BARX1, LITAF, LCORL, REXO4, CEBPB, TCEANC2, ZXDB, NFATC4, FOXA3, ID4, MITF, BTG1, ZRANB1, LEF1, ZNF521, OSR1, SCML4, RPL7, ZNF605, ZNF565, LHX8, ZDHHC3, HMGN4, NFATC1, RORA, TOB1, ZNF236, ZNF398, ZNF180, FOXP2, PAX5, PER1, APP, HOXC13, GTF2E2, MMS19, MSRB2, ZNF425, BCL6, TAF10, JMJD1C, PHF10, ZNF765, ERCC6, PHTF2, PHF2, NFATC2, ZNF418, PFDN1, ZNF790, ZBTB40, CALCOCO1, NAP1L4, ZNF619, ZSCAN12, ZNF432, ZNF784, ZNF552, ZNF189, REL, ZNF366, NME2, ST18, SPDEF, MLLT6, STAT3, DPF3, TFCP2L1, MXD1, SRRM1, DMRT2, GTF2E1, ZNF579, ZDHHC16, ZNF611, ZNF215, FIGLA, MIER1, NCOA5, MYC, BCL11B, ATF4, FLYWCH1, BAZ2A, HOXC10, CRABP2, RARB, ELOB, TRIP4, MAFB, SOHLH1, ZHX2, CBX8, TFAP2B, ZC3H12A, ABTB3, PLAG1, ANKRD45, TCF21, SP3, NKX2-8, MAPK8IP1, ZBTB17, ZNF778, HELZ, ZC3H13, ZNF48, ZNF205, EYA4, CIZ1, RNPS1, HMGN3, ZMAT1, ZCCHC12, ZCCHC10, TSHZ1, SOX1, YBX1, ZBTB2, ZNF714, ZC3H15, TFAP2E, HSF1, ZNF304, SSX1, MTF1, ZC3HC1, ZBTB1, C1D, SALL1, SMAD2, TFDP3, PRDM8, ZNF41, FOXO3, MATR3, ZSCAN31, HOXA5, ZBTB46, HSF5, PCBD1, SOX17, KCNH8, RUVBL1, HMBOX1, NFIC, SMAD4, NOTCH2, RCOR2, ZBTB22, SMAD6, TOPORS, ZNF276, TRIM15, ATF6B, TBC1D2B, ZNF385D, RARG, BRCA2, DPF1, ZNF280A, TP53BP1, KLF2, TSC22D1, ZBTB21, ZSCAN29, DDIT3, CREM, ZNF35, SMARCB1, GTF2A1L, EBF1, KMT2C, ZNF184, NOTCH3, SFMBT1, GTF2IRD2, ZNF428, MSX1, NPM1, ZNF585B, TAF6, BHLHE41, ZBTB47, EYA3, ZNF121, HNRNPD, VGLL2, TAF13, KLF8, RORB, NCOA6, HES7, ZNF396, MYBBP1A, BBX, PAX2, ZNF282, ZNF479, HSFY2, IKZF2, RCHY1, DMRTA2, NELFA, ZNF653, ZEB2, SERTAD1, CGGBP1, ZNF219, TCF19, ZSCAN5A, TLX2, ZNF749, ZNF414, HDAC9, GATA2, IRX1, YY1, RBL2, EPAS1, ASB12, SRSF8, SRSF9, SIM2, DLX1, ZZEF1, POLR2B, VPS72, IKZF1, ELL3, ZNF608, TADA3, SUPT7L, ZNF804A, KAT2B, SP110, FOXD4L1, MED21, ZNF417, SEC14L2, HOXD13, ZNF529, ZFP30, ZNF254, ANKEF1, SIRT7, OTX1, PBX1, ZBBX, ZMYM4, HMGXB4, VAV1, ZBTB18, SNAPC3, TWIST2, ZNF395, ZNF827, ZSCAN30, DAB2, TULP4, ZNF516, ZNF329, UPF1, ZNF718, POU1F1, TBX2, ZNF831, HIVEP1, SIRT1, HOXD8, CITED4, FBXL19, THAP11, REST, CAMTA1, ZNF689, FEZF1, DMRTB1, KDM4A, ZMYM3, ZNF624, RBM14, ZNF2, ZKSCAN8, EGR3, ZSWIM1, FUBP3, ZBTB41, ZNF492, NPAS4, CAPN15, ZNF641, MED30, HES1, HOXC9, IRF4, POU5F1B, MLLT1, NELFB, HIF1A, ZNF740, ZNF43, ZKSCAN7, RNF19A, ZFP64, RTL4, ZNF90, SOHLH2, SMAD5, H2BC15, SARNP, ING3, TCF7L2, ESRRG, ZNF174, ZNF679, RBMXL2, LIN28A, SUB1, DEK, ZNF438, ING1, MCM6, CREB3L4, DNAJC2, ZNF536, NKX2-2, ZFP82, ZNF93, RSF1, CTBP2, DMRT1, TAF15, TBL1XR1, HDAC5, CELF3, ZNF763, GRHL1, RNF14, SP6, KCMF1, PDCD11, SMURF2, CIRSR, PBX3, ZMYND10, E2F3, SRY, HDAC4, ZBTB26, PLAGL2, PHF19, USF1, GRHL2, ZDHHC5, SIX1, NOTCH1, ZNF337, POLR3D, PSIP1, PRDM4, STAT5A, NSD1, KCNIP3, TCF3, ING5, FIZ1, CHD8, ZNF248, ZNF341, ZNF468, SMAD3, FOXE1, PDX1, PHF7, PER3, ZNF214, SF1, CBX7, ZMIZ2, HOXA3, ZNF354A, NR2E3, ZFP37, TCEANC, ASCL1, NFE2L2, GTF2IRD2B, KRABD4, NKX6-2, NPAS3, GCM1, HTATSF1, KLF3, CREB3L2, LHX6, GBX2, RELB, CRY1, L3MBTL3, MAX, ZNF273, FOXD4L5, ZNF700, HNF1B, TRERF1, FUS, DLX3, ZIC3, SMYD1, ZNF280B, ZNF100, MNT, ABTB1, FOXJ3, ZNF638, ZFP91, TCF20, SKI, PURA, AR, CC2D1A, MKX, ANKRD10, NR1H4, ZNF234, ETV1, SERTAD2, HMGB1, TCF15, ZNF18, MBD1, TNFAIP3, SOX2, MORC4, DIP2C, SSX3, HIVEP3, HSBP1, FOXQ1, TBX6, SRCAP, SP8, PAX8, RXRG, EDF1, APBB2, ZNF597, ZNF263, ZNF195, ZNF300, PRDM10, ZNF302, MEIS2, MEOX1, ZBTB5, ZNF821, ZSCAN5B, ZNF813, TBXT, RBBP7, HOXC11, ID1, BMAL1, ZNF138, TBP, ADNP2, EIF5B, SAP30, KHDRBS1, NRIP1, ZNF800, ZHX3, FOXC1, TRIM24, FOXH1, HIC2, LHX1, NR1D2, DZIP3, ZNF346, ZNF589, ZNF567, ARID3B, RGS14, UBE2K, E2F6, ZNF350, HMGA2, FOXF2, ZNF771, ZNF518B, HOXD4, RNF4, HOXC6, SIX3, TGIF2, PEG3, ZNF91, ASCL4, TAL2, MTA3, ZNF808, TBL1X, ILF3, NEUROD6, POU2AF1, ONECUT2, FOXA2, ZNF570, MESP1, HOXC8, PPARG, MXD4, ZNF365, ZNF664, RXRA, ZBTB4, SSBP3, BRD1, MLLT3, HSF2, SRF, ZNF626, BAZ1A, FOXN1, ZNF844, CNOT8, CBL, EED, SCRT1, ZNF277, ZFP62, MYOG, DAXX, ZNF483, MSL3, SUPT5H, ZC3H12C, ARGFX, OLIG2, PKNOX2, KDM2A, SP100, MBD2, BNC2, GABPB1, NR2F2, ZNF473, NR4A3
Column: supp_gr.178194.114_Table_S10.xlsx-Indirect_regulation_ARACNe-Transcription_Factor
Caption: Supplemental Material

Paper: PMC4315299 (part 6 of 9)
